Paper: PMC7688357
Gene lists read by software from the paper's tables and supplementary files (Rummagene). Names were converted to human gene symbols, whatever the organism studied; row order is not kept.

Column: ECAM2020-7498525.nxml--Gene_symbol
Caption: criteria and were defined as potential targets for herbs against ADIC, as shown in **Table 1**  Information of potential targetsACEAGTR1CA1CD274CDK1EGFEGFRERBB2F3HDAC6IGFBP3INSRKCNH2MAPK1MAPK3MMP2NTRK1PARP1PDE5ASLC2A1TP53
Genes (21): ACE, AGTR1, CA1, CD274, CDK1, EGF, EGFR, ERBB2, F3, HDAC6, IGFBP3, INSR, KCNH2, MAPK1, MAPK3, MMP2, NTRK1, PARP1, PDE5A, SLC2A1, TP53
